Gene lists read by software from the paper's tables and supplementary files (Rummagene). Names were converted to human gene symbols, whatever the organism studied; row order is not kept.

Genes (1079): MMUT, DYNC1H1, BUD23, P4HB, COX6B1, SBNO1, LAP3, EPS15L1, RAB9A, GOT2, RTKN, RPL35A, S100A14, HMGN2, DHX9, NDUFAF8, DDX41, NES, DEPP1, CFD, NPDC1, CST3, LDHA, PSMC6, TUBA1C, C19orf25, CKMT1B, TBC1D24, PMPCA, NOL7, EML2, DUSP1, S100A13, EGFR, ACLY, DCAF13, OGFR, RPS6, RPN2, HIKESHI, KPNA4, FNIP1, LAMTOR1, CCDC124, DNPH1, RPS2, RIC8A, GAMT, PAPSS1, ZNF462, CACUL1, IER2, SMIM26, TMEM205, ECI1, RPL37, HAPLN3, CDV3, NDUFB3, DRG1, MPV17, NDUFB7, RPL31, NDUFC1, NDUFB10, FKBP9, REX1BD, RBMX, DNAJA1, PRDX5, STAC2, DUT, CHP1, MT-CYB, POLR3H, NUDT1, SMAGP, APMAP, USP14, SEC61B, YEATS4, GSN, TOMM22, CYRIB, KIAA2013, TRA2B, MRTO4, CD59, SERTAD4, TCOF1, COX4I1, H3-3A, B2M, ALDH1A3, ACTR10, KRTCAP2, RFXANK, TRABD, SHKBP1, CISD3, EPRS1, RPL8, COA4, MRPL23, ZNF207, STK11, RPLP2, MT-CO1, COX6A1, ANKS6, MRPS21, NDUFA1, NHP2, UBE2K, SDCBP, FAM174C, GPX4, PPP1CB, PCBP2, ELAPOR1, LAPTM4B, NOPCHAP1, H2AC19, APLP1, TIMP1, ZFTRAF1, DGCR6, ELOVL1, NDUFA11, HYAL2, SQLE, PRDX6, ITGB1BP1, JPH1, SMS, POLDIP3, SYNGR1, RPP40, NDUFAF3, MGMT, PAFAH1B3, SMYD2, DMAP1, COX5A, CRABP1, HNRNPF, ATP5MC2, MARCHF3, SCCPDH, ENTPD6, RTN4, DSTN, RPS15, SCAND1, FHL2, MRPL22, RABAC1, GSKIP, RTN3, SLC35F2, SERPINB5, ALDH9A1, CCDC12, HNRNPH2, RANBP1, RPS28, IMP4, PERP, RGS10, CSTB, PCSK1N, WDR12, NME2, SAFB, TAGLN2, NDUFA12, KIFC3, PPP1R1B, TRIM13, NDUFA8, DEGS1, ACTL8, ACP2, C1orf35, OPLAH, PPP1R14A, CCDC9B, LTAP1, GNG5, RPL35, ZNF83, PRSS3, H2AZ1, SBSN, BNIP2, ABHD11, ANXA5, YAP1, XRCC6, RPL29, CCT5, ACO2, PYCARD, TSTD1, PLXNA2, METTL18, NOP16, LAPTM4A, PPIL1, NDUFA13, EFNA5, RPS19, CLPB, POTEJ, RPL26, METTL26, RPL23A, EPPK1, CDK12, NHERF1, DIAPH1, JUNB, SLIRP, SDC1, PET100, LLGL2, MCAT, CD63, BAIAP2L2, CXCL16, COTL1, MDH1, HES4, ATP5F1A, S100A6, RPS11, RNF11, TANC1, DVL3, EXOSC5, EIF4H, ARF6, SQSTM1, C15orf40, RPS5, RPS3A, SLC33A2, PPIB, ADORA2B, YARS1, FABP5, ELMO2, ILF2, CHRDL2, PTPN18, ATP5F1B, COX7A2, RPS25, MT-ND5, DCTD, SET, PTMA, RPL36AL, PREB, MT-ND1, TMEM219, DDX46, TP53I11, IFITM3, TYMS, ROPN1, CD24, CDK4, SOD1, SSR4, PPP1R15B, PTDSS1, POLR2J, RALGDS, PPP1R15A, TAF11, ACTL6A, MZT2A, KYAT3, ABI1, PKP3, MORF4L2, CDC42, ATP5MJ, HSPA9, MT-ND4L, PKP1, TIMM10, SLC16A1, DYNLRB1, OGA, PSMD12, RPL38, SLC35F6, SERINC5, GSTP1, RPL37A, RPL11, TMEM14B, TBL3, ERG28, ATP5PO, GAPDH, HSPB1, IRF2BP2, NUPR1, TRAPPC6A, B3GNT7, YPEL3, PAPOLA, APH1A, LMNB2, PPM1G, VDAC1, DERL1, PPT1, GNB2, MT-ND4, NEDD8, RPL9, SPCS1, SELENOW, COX7C, SRRM1, MRPS25, CXADR, H2AJ, ADAT3, SPINT1, FKBP4, SPEN, INPP5K, ANAPC11, SLC39A4, SRA1, HOOK3, JPT2, DBI, CCDC47, HNRNPA2B1, RUVBL2, AURKAIP1, PHF24, ZNF324, NDUFS5, RPS8, ZMYND19, UBL5, SAE1, NONO, SCGB3A1, SF3B4, RPL15, CTSV, SSBP2, LALBA, PRPF31, SEM1, CD44, GLTP, ZMYM3, CYBA, MRPS24, PGRMC1, HDLBP, RPS21, CAVIN3, PXDC1, GLA, CRACR2B, DNAJC3, MUCL1, LCMT1, POLR2E, SPRING1, NDUFA6, PSME2, CCM2, CD82, H2AC8, MRPL14, SGPL1, SNRPD2, CCDC6, TXN, SPINT2, TMX2, BZW1, CNN3, SLC5A6, GPNMB, UNC45A, MIF, FNTA, MRAS, PPID, ZMIZ2, TAF13, SAT1, PRDX1, MSRB1, TPM4, DCTN2, PNKD, EIF4B, PSMB1, TMEM254, MTCH2, IFT43, MDM4, YPEL5, BLOC1S3, SERINC3, RHOBTB3, SOD2, CCS, RPL18, CLDN4, SHROOM3, PTTG1, RPL7A, VGLL4, RAB18, EEF1D, MRPL3, UBE2T, RPP25L, H2AC6, HACL2, PSEN2, MDK, GOPC, MKRN1, PTDSS2, POLDIP2, DUSP12, PHAF1, ENG, DMAC2, TFB1M, ATP5PF, CHI3L2, KRT86, RPL27A, DYNC2I2, MRPL49, LAMC2, ADIPOR1, CD9, RPS7, ZG16B, TXN2, PPIC, NENF, ERBB2, MTRES1, PYGB, COPS7A, CALM3, PHF5A, SLC2A8, NPLOC4, ATP6V0B, PUS3, SNRNP25, NOP53, STOM, SLC25A4, ROMO1, RPL39, HSPA8, MGLL, AP1M2, SURF1, TUBA1A, COL6A2, GET1, SERF2, RAD23A, TNFRSF12A, RPS9, FOSB, FAM32A, RPL14, WDR3, TSC22D1, KRT5, FYRD1, KLF6, CERS2, PWP1, COQ8A, EEF1B2, SELENOH, RNASEH2C, FTSJ1, RPL10, CAPZA1, ARFGAP1, HSD17B10, POLR2L, PSMD2, NDUFV1, TMEM177, WNT4, KLC3, PSMD11, UQCC2, HTATIP2, POLR1D, PSMG1, PCDHB2, SRSF3, ADH5, CHMP2A, PPIL4, ACAT1, RPS14, BPNT2, MZT2B, H3-5, MICOS13, SRSF2, CCL28, CDKN2A, LAMTOR4, RTL8A, VKORC1, FCGRT, RACK1, ATIC, CLSTN1, DGCR6L, RND3, CKB, MYNN, GLG1, SSNA1, MMP7, MAGED2, RUSC1, DNAJB1, RPS23, ADGRB1, RNH1, GSTO2, ENDOG, ABHD12, DDX18, KEAP1, RBIS, LITAF, TSPO, NAA38, MATK, CREG1, CCT7, CCDC85B, RESF1, CA8, THUMPD1, FOS, EEF1A1, RPA1, CYLD, BLVRB, IGSF8, SLC3A2, NAE1, PQBP1, SLC44A1, HDAC11, CAT, ATP5MG, EIF4A3, KRT17, HNRNPK, MIIP, ISOC2, ZC3H15, RPL10A, VPS13B, TM2D2, RALBP1, TRAPPC5, PFDN5, POTEI, RPL13, NUMBL, LAMP2, INSR, OSER1, LRRC42, H2AC18, RRP15, FAM50A, MAP2K1, ACTG1, SNRPG, PPP1R13L, ZBTB46, BMS1, MCL1, RPL19, ARID5A, SLC38A7, HOMER3, QSER1, CAPN2, SFRP1, RNF19B, YIPF2, H2BC12, TCEA1, CAPN1, RPL27, PDIA6, MIDEAS, DDRGK1, RHOA, LSM4, CITED4, NCCRP1, MXD4, PMEPA1, GGH, UQCRQ, NDUFS8, WDR43, RPS18, FAU, DDX5, PPIG, GNAS, CRIP2, TSPYL2, MAP1LC3A, TIMM17A, HADHB, NDUFAB1, UBA52, SRP14, ATP6V1F, HGH1, ACTR3, NF2, ITPKB, LAD1, ATXN10, CDC37, NCK1, SARAF, RPS12, GPAT4, ANXA2, LYPLA2, CRIP1, COX7B, GLRX3, HEBP2, TMEM61, RNASET2, SAMD4B, AP2S1, NDUFS7, SQOR, CRELD1, HNRNPR, RPLP1, AARD, PRPF8, LARP1, RPL18A, CALML5, MRPL55, ALKBH7, SEPHS1, STRAP, CX3CL1, PACRGL, HSPH1, UBN1, POMP, ATOX1, SLC27A5, HILPDA, PEX11B, PRDX4, RPS10, BRIX1, UQCR11, PCID2, CENPX, ATP2B4, ATP5MK, IKBKE, RPL30, MPC1, DBN1, APOOL, TIMM29, TRAPPC9, SLC35B2, ELAC2, KRT16, PPP1R7, DRAM2, POTEE, DPAGT1, DYRK4, MTF1, HMGN3, KRT19, ASPH, RPL36, SDHC, CD320, RPS15A, SUCLA2, RCN1, LSR, NUDCD2, MRPL12, CHI3L1, PRR14, YWHAZ, HNRNPA3, COMMD4, SRSF5, ACTN4, YJU2B, DMAC1, EIF3M, PPP2R1A, VTCN1, CHDH, MTCH1, VAPA, PHPT1, ATP5MC1, KCTD13, MACROH2A1, BRK1, ZNF740, ATP6V1H, SUMO2, COX6C, FKBP1A, ZNF585A, LRPAP1, ATP5MF, NFIX, UBXN4, DDX27, PGGHG, ATF4, RPL24, POLR2F, RPS26, MTSS1, HNRNPM, B4GALT3, TOMM70, ATP1A1, MSL1, PCBD1, PHF14, NOSIP, NOM1, ATP5IF1, NOC2L, TM4SF1, YBX1, RAB11A, RPS17, ATP5F1E, IFRD2, ACTR3B, GFOD2, ATP6AP1, MT-ND2, PTPMT1, TRMT2A, PSMD14, UBE2S, NAT9, SNX3, HSPA6, LAMTOR2, HERPUD1, MRPL40, LMNA, POLR1H, MRPS34, METTL1, ENO1, ARF4, TRIAP1, TINCR, INAFM1, LPIN1, CCT4, PTBP3, EIF1, RPN1, BCAT2, HMGB1, CHCHD3, TSPYL1, RFC2, LY6K, MRPS2, HAX1, ERAL1, CD47, PLP2, NDUFB9, TMSB10, HLA-B, UPF3A, UQCR10, FUBP3, TCP1, MYC, BCAS4, RPUSD1, C6orf62, DSP, SRP68, UQCRB, NDUFB11, RPS16, COXFA4, PTGES, ATP1B3, NUDT14, IRAK1, SHARPIN, SLC29A1, RBMXL1, GTF2I, CPNE8, NANS, SERTAD1, LY6E, S100A9, ANXA1, LRRC14B, PSMA7, RPL3, NUDT19, GHITM, PCCB, EIF2B4, DDX56, GOSR1, CLTC, PGK1, ADAR, PRR7, CCT3, GADD45GIP1, STX10, GEMIN7, EIF3E, LRPPRC, RPL13A, FYTTD1, C3, PIEZO1, LANCL1, XBP1, ACTB, RBM18, GORASP2, RPL32, UBE2D3, RPS13, TMEM208, PLXNA3, HSPA5, SPHK1, ENY2, MEA1, CTBP2, NME1, UBE2B, SRPK2, HDAC2, VPS28, ZFP36, RPS24, RLF, EDF1, RPL36A, NDUFB8, SNX24, ADPRS, IMP3, NAA20, GNL2, ANXA4, EGR1, LYRM2, OXLD1, SDC4, SLPI, DGKZ, COPE, MVP, CRELD2, CENPW, MYH9, SLC50A1, DCTN3, IL27RA, TTC39A, WDFY2, H4C3, PPP5C, DUSP7, MCUB, NDUFA2, SEC63, NDFIP1, KCMF1, CDK16, NDUFC2, RHBDD2, CCN1, AKR1A1, SF3B5, MRPL57, NIT2, AZIN1, BAG3, RPL34, CRABP2, CCDC167, TIMM50, UXT, EGFL7, EPCAM, TMA7, MSN, CCT8, CAPG, BID, KRT14, YWHAQ, KRT6B, SMU1, BRWD1, PSMC4, RADIL, PAM16, ANXA3, PTGES3, TRAP1, ARF5, RPS27, CARMIL1, UBC, C12orf57, APRT, RPS20, ZBTB40, S100A4, C19orf53, GPAA1, AHCY, MID1, PFDN2, SLC25A3, LGALS1, COX5B, BBLN, KPNA2, GRN, MICOS10, IDH2, MANEAL, MRPL41, GRSF1, NSMF, GPATCH4, CANX, TIPRL, CIMAP1B, HEBP1, AQP3, OST4, ARPC3, PTGFRN, TLK1, RNF144B, UBQLN4, EDN1, ARGLU1, LSM7, SRRM2, LONP1, GPATCH2, CCDC86, CD74, PDHA1, ZNHIT1, RPS3, PRDX2, ID2, HSD11B2, GFOD1, RSRC2, GOLGA3, EFHD1, RPL6, HDHD5, DSG2, PAXX, SSR1, CDC42BPA, ZDHHC9, CHMP3, HSPE1, RPS4X, MTX2, ELOB, LCN2, ATP5MC3, CCDC51, DHCR7, USE1, KRT23, IFITM1, UBE2V2, TBCB, PDIA3, PAICS, IBA57, RPL28, CSTF3, XPO7, EIF4G2, MRPL16, RNASEH1, RPL12, UBXN6, TRAPPC3, SPPL2A, TSSC4, S100P, TUBA1B, PSME1, TRIM44, STOML2, KRT83, CHCHD2, ATP5F1D, TLE5, TPT1, MT-ATP6, EIF4A2, ATF3, POLR2I, CARD9, AIF1L, TMEM141, TPM2, VMP1, DDIT4, FKBP11, TOB1, CHPT1, TACSTD2
Column: jci-134-164227-s196.xlsx-J2036-gene

Genes (722): H3C10, HAX1, FAF1, H2AC8, TTLL4, CTSD, GTF3A, ATP5PD, CST3, CCT5, SELENOM, KRT8, CEP89, ZBTB10, P4HA1, TMED9, LGALS1, EPS15, LYPLA2, KRT23, YIPF6, ACAT2, DYNC1H1, SDC4, H4C5, BHLHE40, COPZ2, IGFBP5, ATP1B3, SERPINE2, PRDX4, PCBD1, MRPS15, ETNK1, ZNF765, STX12, NDUFB3, HOMER3, PAK2, UNC5C, H2AX, JKAMP, SCP2, ITFG2, RGMA, YIPF2, NOP16, PCMT1, MRPL52, PLPP3, SMOX, CITED4, EZR, MRPL41, MAP2, UBE2I, MAP2K2, SANBR, FKBP8, UPK1B, PNRC1, PCOLCE, SHPRH, PHB2, BTG3, ISOC1, GAA, IER3IP1, ERRFI1, ADK, TRIB1, PPP2CA, SLC25A13, COX7B, VAMP8, SRSF5, PCDH18, SQLE, RRBP1, WSB1, FAM174C, HILPDA, ST3GAL4, PRMT1, PYGL, FZD9, ERBB3, RNF26, ANXA4, PLEC, CCN2, USO1, NSMCE2, ZNF711, NDUFAB1, ITGB8, CYREN, HAPLN1, DRG2, PLOD2, GAPDH, NDUFS7, TSC22D2, NDUFS4, TPM2, IDH2, FGFRL1, CLDN7, DPP7, HSPE1, PSMC5, CANT1, RHEB, NEGR1, TMSB4X, PLPP1, TMTC1, FNDC1, YIF1A, TSPO, PGM1, RPF2, BGN, TNFRSF12A, GPR108, HDHD5, VTA1, ATRN, COPG1, GTF2F1, EEF1B2, ATXN7L3B, POMK, HDAC9, TPST1, INSIG1, MED17, PIN1, SLC16A3, PPIB, SERPINH1, PSMB2, GLB1L, FOS, PRRC2C, IRF1, POLR2H, RNF166, RPN2, NCS1, RCN3, COPB1, SLC75A1, AARD, BMPR1B, RETREG1, DCTN2, SDC3, ERG28, AKIRIN1, SNRPB, LYPD5, ATP6V0D1, STARD3NL, NDUFS6, PDHX, KRT13, PGK1, MTX2, MXRA7, UPF3B, TACSTD2, FAM114A1, MAOB, PREPL, GUK1, FSTL1, ALDOA, NXT1, FAF2, PON3, NPC2, SNAI2, RAB29, PRELID1, LY6D, M6PR, MSLN, TULP3, PCMTD1, GPT, HDAC3, AKIRIN2, ANGPT1, ALDH9A1, HSPB1, SDE2, SRPRB, STT3A, SOD3, COA5, H2AC6, FADS2, PURA, DDR2, BCKDK, MYDGF, ACTN4, POR, AHCY, CABIN1, JUP, PFKFB4, EXOSC5, PFN2, DNAJB9, IGF2, CHCHD7, PCBP1, BBLN, SSBP2, CMTM6, NRDC, PLAG1, CYCS, EHD2, FANCF, AGTRAP, KDELR2, ISM1, PIGQ, PTCHD1, MID1, CD44, PLXDC2, CNPY3, STMN1, LOX, VWA1, STMP1, SEC23B, DIMT1, TNFRSF1A, RB1CC1, SCRIB, EIF4EBP3, TMSB10, MED13L, NDRG1, TRAM1, GFRA3, TPI1, CLDN4, H2AJ, ISLR, PAK1IP1, JPT2, ANGPTL4, RBM12, GPNMB, NOP9, ZFP36L2, NIPAL3, EXT2, ARLN, ISG15, SLC3A2, KLK5, THBS3, LDHA, FBXO31, RDH11, UBE2V2, SDCBP, SMAD2, DUSP1, MAGED1, VIM, POLR1F, UTP11, PLRG1, UTP20, SEC22B, EIF3D, ZNF425, TPD52L1, AURKAIP1, APP, KMT2E, ARL6IP1, RANGRF, UBE4B, GNB1, HSPD1, MRPL9, EIF1B, SAP18, RPL38, ZNF287, WDR75, RTCB, ARF4, REEP3, SCIN, UBE3C, RPL35, TTC3, LDB1, ANKZF1, LZTS3, A2M, COMP, FNBP1L, RNASE1, RNF217, SDC2, MUC16, ACADVL, MEF2A, TMEM254, SCRG1, NAA20, OSGIN2, FAM20A, C10orf88, ACAN, COPS9, MKRN1, GOT2, MUC1, PRPF6, OSTC, CTHRC1, TES, CALD1, TMED10, COL17A1, SEC31A, CCND3, RNF10, OSMR, RAF1, MMP14, COX5B, SFPQ, TSPAN4, CASKIN2, PYCR1, TMX2, JAK3, SEC63, ANTKMT, GOLM2, CHLSN, ITGB1BP1, KIDINS220, MDK, VEGFA, SLC27A6, KRT15, FASTK, KLK10, GMPPA, SNRPN, DHRS3, NNMT, COTL1, SDR16C5, MYO1F, LAMA2, PAIP2B, ACVR2B, FOXO3, ITGAV, PIP5K1A, SOD2, BSDC1, MEAK7, ZNF597, MFAP2, GEMIN5, TERF1, CCDC80, BAMBI, RGS10, EIF2S3, WTAP, GSTO1, SOCS3, CRACR2B, ZKSCAN1, NFE2L2, PRPSAP1, ST3GAL1, SIAE, ATP6AP1, CNN3, ZMYND8, TRPS1, FTH1, NAE1, ELF5, SEPTIN7, MCM4, PRMT7, DCTN1, ZNF358, CDKN2A, MTRFR, IFNGR1, C3, TRAIP, PTMA, DHCR7, DNAJA1, TRIM54, P3H1, ABCE1, C1S, CDK6, TMEM123, HMG20B, TRIM2, CYFIP1, SPTSSA, MRPL10, TFAM, SHISA5, ST14, C1R, AZGP1, DHRS7, RPUSD3, RERG, SNRPC, TFCP2L1, KRT81, ELF3, FAM162A, PAM, P4HA2, DST, STARD7, DNTTIP2, SELENOW, SERPINA5, NPR3, HSD17B10, EMILIN1, CFD, LGALS3, SBNO1, KLF10, CD248, VPS26B, GFPT1, GPX4, CREB3L2, COPS6, MXD1, MARCHF6, WWTR1, MORC2, PRPS2, SELENOF, MICOS13, DUSP2, RMND1, VPS13C, SSR2, DDOST, IST1, LTBR, FBN2, PSME2, ADAMTS1, PCNX3, TSPAN3, HM13, RPLP2, STK17A, CDK1, H2BC3, EFEMP2, UBXN1, HGS, KLF5, BNIP3, EIF4H, NONO, EMP2, CHPF2, CD63, ARL9, CAD, PJA1, SLC12A2, MED28, ASS1, FBF1, METRN, SCD, PFKL, GOLM1, MED29, STAC2, SMURF1, XRCC1, TMED2, SNF8, COL12A1, EFNA1, ZNF664, SPTAN1, E2F5, UFM1, WWP2, QSOX1, PLK2, FKBP9, SDHB, PRNP, NUBP2, PANK3, JUND, NES, WDR1, ID1, MAGEA3, CALU, ERP44, MTIF3, MRPS28, AIMP2, DRG1, PPFIBP1, PPP1R1B, PTP4A2, SEPTIN11, MAP9, ENO1, SGCE, LIX1L, UBE2J2, TASOR2, PAICS, ANTXR1, EHD3, DBNL, PLAC1, CCDC106, CALM2, NR2F6, BANF1, ACTR2, SMARCA5, KDELR3, CP, PPP2R5D, MGP, RETREG3, STAT3, NECAP1, NIFK, DAD1, DDX19A, SF1, PLK3, AKAP9, NINJ1, EIF3J, APOD, GABARAPL2, KIFC2, TMF1, SH3BGRL, KRT16, YLPM1, CADM1, SLC2A1, KLK6, EIF2AK1, PPP1R2, KRT6B, IFITM3, GJA1, MPG, RPL37A, PARP1, HMGB1, SPG21, CLEC2L, IARS1, CAPZA2, UQCR10, COA3, C6orf120, CAV1, PIEZO1, CAV2, TMEM14B, PDXDC1, CLSTN1, SMUG1, AGRN, MEPCE, ERO1A, DNAJC3, NBN, MAGED2, LITAF, IFITM1, SQSTM1, PMPCA, ZNF207, MYC, TMEM230, UTRN, VPS35, PLPP5, EPC1, HSPA8, WDR18, MARK2, EFNA3, STK16, OXR1, EPHB4, CLK3, SPCS1, ZFYVE21, KRT18, KRTCAP3, RNF152, KDELR1, RAB25, NOL11, GPRC5A, SLC26A2, PSMD8, LRPAP1, MPV17, POMP, CAP1, DSTN, PMAIP1, RAB18, NAMPT, B2M, PGAM1, FXR2, ARF5, PLPP2, NQO1, SSU72, NREP, GTF3C2, SEC61A1, MRPL38, SFT2D2, EPS8L2, SSRP1, C19orf25, CLU, FRZB, ARFRP1, CD59, NFIB, PIK3R1, BPNT2, PFKP, TMEM50A, C1GALT1, CA9, CPTP, CCDC47, RBM23, ARFGAP1, TPD52, RO60, HEATR5A, FUOM, COXFA4L2, ERGIC3, MGAT1, COL9A2, CDH3, ENO2, MPZ, APPBP2, LSM3, CRTAP, ELOVL5, ASPH, SOX4, ETFB, PPA2, POGZ, POLR1E, RARS1, MMADHC, ETHE1, MAP3K6, ASAH1, TMEM45A, FIBIN, S100A10, COL9A3, ANKRD10, FAM13A, AP4M1, PRPS1, PGRMC2, SH3PXD2A, ARFGEF1, SLC39A4, CCS, PCIF1, METTL26, QPCT, ANKH, S100A13
Column: jci-134-164227-s196.xlsx-J53353-gene

Genes (203): CXCL1, MVD, PDIA3, ID1, APP, SLC16A3, LAMC2, ACO2, MT-CO2, IL6, HSPA8, NR4A2, HES1, CYP1B1, IGFBP7, IGFBP3, ZFP36, CTSB, NR4A1, HMGCS1, ID3, HSPA6, IDI1, SEC31A, GLB1, CHI3L1, PFKL, NT5DC3, CYB5R3, ZFP36L2, PMEPA1, ELF3, APOE, SAA1, PRELP, ID4, GAPDH, LYPD3, GMNN, MEST, LDHA, FAM111B, RGCC, RGS16, DDX21, LOXL2, GRN, CCN1, GEM, FN1, GPX1, CXCR4, MSMO1, GFPT2, TUBA1A, BAG3, ACTN1, ALDOC, PITX2, DNAJB1, CLDN3, PGM1, DNAJB9, RRAD, DEDD2, CKB, SCD, CLDN10, FOS, MAGED1, HNRNPDL, RRS1, NPAS2, FDPS, SQLE, NDUFS5, INSIG1, HSPH1, S100A9, IDH1, FBXO2, FXYD6, GPNMB, CRISPLD1, SMARCD3, MMP7, HERPUD1, CLDN4, COXFA4L2, QPCT, FBLN5, SERPINE2, TNFRSF11B, SSRP1, RAD21, OSR2, HMGN2, CFD, PGK1, ALDH9A1, HSP90AA1, PCMTD1, PYGL, TAGLN, TPD52, GJB2, RRP7A, WEE1, NOP16, PCOLCE, NIPSNAP3A, FJX1, BNIP3, MYADM, HSPB1, SERPINB5, FTH1, AZGP1, DDOST, PDLIM7, PLOD1, SFRP1, SDCBP, PLOD2, SPTSSA, DNAJA1, CDK2AP2, TM4SF1, PPIF, ALDOA, RASGEF1B, ACTA2, PLEKHB1, TRIB1, YBX1, CXCL2, TRAM1, CEACAM1, BHLHE40, BMP4, VIM, IDH2, GLUL, ELAPOR1, ENY2, KLF2, ACTN4, MST1R, MYC, DPYSL2, HSPA5, CLMN, RHOV, GPI, CHPT1, PNRC1, C1S, HES4, DHCR7, JUN, RPS27A, RCAN1, UGDH, ATF4, BGN, FBXO32, CDH3, CDK2AP1, IFITM1, KPNB1, PRCP, KRT5, CSRNP1, QPRT, NDRG1, FDFT1, PLD3, FADS1, NEDD9, FOSB, H4C3, TTC3, LAT2, PSAP, MRPL12, MAGED2, KLF6, CD24, ANXA6, PLAU, BTG2, P4HA1, ANXA1, LMNA, TGFBI, DUSP1, ELN, ACSL3, LTBP1, MT-ND4, HMGB1, C1R, SLC2A1
Column: jci-134-164227-s196.xlsx-HCI010-gene

Genes (74): AZGP1, KRT7, ARPC1B, S100A11, APOBEC3B, ARF6, KLK10, IRAK1, KLK6, FLII, HDLBP, GGCT, WSB2, S100A10, CLIC1, MYO1C, TMSB4X, QDPR, TUBA1A, GPX1, JPT1, ANXA2, CAVIN1, TNFRSF12A, ATP5F1E, TUBB4B, LMF2, HTATIP2, MGLL, EIF4G1, MYL12B, MTPN, YWHAH, RAD21, UBE2J1, SSNA1, SNRNP200, RNF7, ANXA3, EZR, PEA15, MAL2, S100A16, PLP2, MGAT4B, HTATSF1, APRT, H2AJ, PMAIP1, TCP1, TRADD, SERF2, TSR3, COMMD7, TACSTD2, PSMD2, TAGLN2, PERP, UBE2C, CAPN2, IARS2, MYL6, S100A14, DCXR, CD81, PPA1, ANXA11, PFN1, KRT16, DYNLT1, TMSB10, KLK5, BAZ1B, SLC25A39
Column: jci-134-164227-s197.xlsx-Sheet1-low_metpot_group_met_genes_overlap

Genes (74): EFEMP1, KRT86, PSMD1, YKT6, ARPC1B, UBA1, CSRP1, CAPS, AP2S1, CLU, BZW2, SLC35A4, CTSZ, RHOC, CRELD2, PDIA6, WDR1, S100A16, FXYD5, FTH1, ANXA2, TMEM109, TSPAN1, CTSL, MDK, NDUFA11, BAG1, SDC1, SGPL1, S100A13, ACOT7, S100P, ZDHHC16, PSAP, RAB1B, SDCBP, KRT7, CGA, ANXA3, NAA38, MYL6, HACD3, CFL1, CD9, CAPN1, PLP2, DYNC2I2, EZR, KRT81, MVP, GRN, TKT, CD59, S100A14, CANX, ATRAID, FLII, ACTB, DDOST, PPT1, MRPL3, GDPD3, GSN, IGFBP2, AQP3, ITGB4, EGFL7, NAPRT, TAGLN2, SLC44A4, ERAL1, ARPC4, GHITM, AZGP1
Column: jci-134-164227-s197.xlsx-Sheet1-moderate_metpot_group_met_genes_overlap

Genes (66): TNFRSF12A, HSPA8, TMSB4X, AHCY, HSPH1, HMGN2, ELF3, CCDC47, PSMD11, S100A14, LAD1, HSPA6, JPT2, AQP3, ANXA2, TACSTD2, GSN, COTL1, CLTC, SSRP1, CCN1, DNAJC3, TOMM70, LYPLA2, HSPB1, LTAP1, HOMER3, GOT2, SPINT1, BAG3, ACTB, MID1, H3-5, KRT8, MTX2, ITGB1BP1, H2AC6, UBXN1, CKB, DNAJA1, NONO, MYC, ACTG1, C19orf25, CLDN4, SDC1, BCAS4, DRG1, KRT16, ATF4, NOP16, VMP1, MT-ND4, CCT5, SLC5A6, KRT23, JUP, DNAJB1, NDUFAB1, PPM1G, CLSTN1, HMGB1, NCCRP1, KRT5, KRT6B, HES4
Column: jci-134-164227-s197.xlsx-Sheet1-high_metpot_group_met_genes_overlap

Genes (35): IGFBP3, SLC2A1, LDHA, ENO1, PCMTD1, DHRS3, CP, TMEM45A, PDIA3, KRT8, GSN, HAPLN3, PSAP, ANXA8L1, FBXO32, PRCP, MIA, EIF3L, ADM, GRN, COL9A2, GAPDH, UBC, DDIT4, FOSB, PRELP, NDRG2, FOS, VIM, SELENOM, ALDOA, SCPEP1, TMUB2, PPT1, DUSP1
Column: jci-134-164227-s197.xlsx-Sheet1-low_metpot_group_tumor_genes_overlap

Genes (44): RFC4, MRPS7, ARGLU1, JMJD6, ANKRD37, HNRNPA2B1, RPL13, GADD45B, ERBB3, NDRG1, RHOB, TAF7, SPTAN1, CCNL1, RC3H1, PNRC1, RPS27, CLDN3, PGK1, NFKBIA, SUN1, H2BC21, F12, MAD2L1, DDIT3, HSPB8, CLK1, KLHL21, IER2, NR4A2, ISG15, RBBP6, NFKBIZ, H3-3B, DDIT4, CLDN4, TRIM13, MAP1LC3B, MARCKS, RBX1, H1-2, IER5, IFITM1, EIF3B
Column: jci-134-164227-s197.xlsx-Sheet1-moderate_metpot_group_tumor_genes_overlap

Genes (106): PYGL, LGALS1, NPC2, P4HA1, BNIP3, GAPDH, BMPR1B, NDUFS7, YIPF2, CNN3, FTH1, CD63, GJA1, PTTG1, DHCR7, ARF5, TSPO, PCOLCE, PLOD2, SDC2, TMX2, H2AZ1, SRSF5, IDH2, ERG28, IFITM1, PFKL, DDOST, SLC16A3, INSIG1, H2AJ, SCD, TTC3, DUSP1, SPTSSA, GPNMB, AZGP1, ACTN4, NDRG1, FOS, ELAPOR1, IFITM3, CST3, COXFA4L2, DNAJB9, SLC2A1, GPX4, PCMTD1, TRAM1, SQLE, TPD52, ASAH1, PPP1R1B, CALU, TRIB1, UBE2T, HILPDA, UBE2S, SPCS1, PRDX4, SFRP1, PGM1, LRPAP1, ACO2, NANS, NIT2, S100A13, C1S, PPIB, TMED2, IER3IP1, PNRC1, ALDOA, SEC31A, METTL1, C1R, POMP, ALDH9A1, LDHA, CRACR2B, SELENOW, BGN, UPF3A, MAGED2, VIM, MDK, TPD52L1, CDH3, OSR2, BHLHE40, PGK1, RPN2, APP, PMEPA1, SDCBP, MAGED1, SLC39A4, MRPS25, STAC2, RUVBL2, ASPH, GMPPA, CFD, TPM2, TMEM14B, MPV17
Column: jci-134-164227-s197.xlsx-Sheet1-high_metpot_group_tumor_genes_overlap

Genes (770): CD9, GUK1, RABAC1, RSRP1, CCDC88A, PRDX2, RGS5, ULK4, GLO1, TRPS1, IER3, ANXA5, TF, SDR16C5, GSTK1, RHOV, FOS, GUCY1A1, TRAM1, FCGRT, KRT18, CRLF1, CRABP1, NDUFC1, SNORC, RPS28, GPM6B, IFRD1, ASXL3, CCSER2, SF3B5, CASP4, AP2S1, IFI6, MRPL13, TMEM238, FAM53C, DDIT3, MT-ND2, RNLS, BLVRB, IRF1, DLX5, MIF, COXFA4L2, RPL22L1, MRPL57, CAPNS1, TBCA, CALD1, C5orf46, LDHA, SPHK1, DCXR, RASSF4, RPL21, YPEL2, SMIM14, SPON2, TAGLN2, CDC42EP5, TMEM45A, HEY1, CDKN2A, SPARC, DEPP1, LGR4, EIF3K, SELENOF, DNAJA1, SCD, HSPA2, COPE, PRDX5, TUBA4A, EFNA1, MYG1, RPS23, CX3CL1, ROPN1B, ZFAND1, RPL6, SRSF3, CDK6, STAU1, ZG16B, KDELR2, ALYREF, EMP2, CLDN4, SPINK5, WARS2, DBI, JUN, APOD, TRIM56, HMG20B, LRRC1, RPL23, TMSB10, CD320, PLAUR, FBXO2, ID2, BSG, SFRP1, NCALD, SLC39A4, PGK1, HDDC2, LGALS7B, PPP1R1B, SCRG1, PPIC, RAC3, HSD17B2, GTF3C6, ZNRF2, UAP1, SFN, PLK2, ECH1, CTSB, TCN1, CD81, PABPC1, TMEM70, BBLN, HILPDA, RPS21, GMPR, COX6C, MRPL24, P4HB, PNRC1, NECTIN4, CUTA, SQLE, ATP5F1E, VKORC1, PTHLH, RSRC2, BST2, PIM1, EIF4EBP1, TUBA1C, INHBA, IFI27, MIMS2, MGP, CCDC59, S100A4, SOX6, BTG2, SELENOW, NPW, DECR1, SPTSSA, CRIP1, NACA, TINCR, CANX, RAB11A, P4HA1, CCDC34, SPPL3, RCN3, ASPH, CLIC3, ELF5, CNIH1, GAS1, PDIA3, AQP4, FAM162A, SNCG, RPL18A, EVL, EIF5AL1, CXCL2, RAB11FIP1, PKP1, XRCC6, SLC2A1, COL9A3, C1QL4, S100B, HIGD2A, ARPC2, FHL2, LCN2, H4C3, ABRACL, ACTA2, NQO1, NRARP, PHLDA2, ITGB8, EEF1G, MT-CYB, CAMTA1, RPL26, ACTN4, CDKN1A, FDPS, EMP3, PLP2, APOC1, FXYD5, NMB, FAM133B, ELN, PNN, SAP30, AURKAIP1, SIRAL2, OLFM4, EMC10, RPL10A, MUCL1, MGST1, TSC22D4, STMN1, PDXK, TSPYL1, CCNL1, BRK1, DEGS1, GADD45G, RAD21, TMEM63A, CLDN7, HSPG2, CYP1B1, RPL28, TACSTD2, ELANE, TGFBI, TTLL4, MYC, SLC39A6, LTBR, HES5, SCOC, CFD, SUN2, SH3BGRL3, DUSP1, GNAS, LMAN1, COMP, RPS20, HDHD3, TIMP1, ATP5PB, TRA2A, CAPS, WDR45B, SERF2, MLLT11, SVIP, RGS10, NDUFA6, RPLP0, NTM, JUNB, RHOC, SCAND1, RPS18, ADIRF, PKM, SPDEF, A2M, EFHD1, UQCRC1, TMED10, COX7A2, NOTCH3, TOB2, CALML5, MT-CO3, ZBTB20, CENPX, APRT, ADAMTS5, CTSA, NDUFB1, NUDT5, ATP5MJ, C1orf21, DAD1, BTF3, CHPF, BAALC, SPEN, CCND1, EPCAM, RPN2, PEPD, LSR, GNG5, TNF, GAPDH, HSP90AA1, HAPLN1, PLOD1, ADRM1, HNRNPA1, TSPAN4, CD59, NOC2L, PRXL2A, HDLBP, LAPTM4B, COTL1, IER2, LSM3, PPIB, MT1E, CKLF, DHRS3, PNISR, SEZ6L2, PEG3, CRIP2, DYNLL1, GPX3, PPIA, TNIK, PTGES3, TM4SF1, COL9A2, MAL2, IGFBP2, MLEC, INSIG1, JUND, PET100, SRSF7, MT1X, CHI3L2, SLC16A3, HES4, TNFSF10, CKS1B, YBX1, CTSD, HSPA5, TUFM, LMNA, PAWR, YWHAB, RHOBTB3, PPP1R15A, SCAF11, BAMBI, SPARCL1, INTS1, OCIAD2, COX4I1, ITM2C, KLK10, BSPRY, S100P, BCL2, VGLL1, CCDC80, UQCRFS1, SNAI2, ATP5PF, ZFP36L1, TSPAN13, AZGP1, EIF4A2, ZC3H8, RPS4X, SOD1, NPB, CKB, SMR3B, UBC, HEXB, TDG, ID1, RPS29, RPL39, ARL4A, SEC13, MYL12B, RPL3, FTL, DSP, VDAC3, LY6K, EEF1D, C1orf56, MTHFD2, CITED4, GNB1, PRAME, SERBP1, CEBPD, ANXA2, ATRAID, CSTB, PGAM1, RND3, CLIC1, TLE5, RPL31, PHGDH, GABRP, S100A6, APOE, HNRNPU, IDI1, CST3, GSTM3, ELF3, HINT1, GLRX, MARCKSL1, JAG1, TNNT1, CA9, EN1, IFI27L2, SLC52A2, TPD52L2, FBXO32, ITGB1, WSB1, PYCARD, PYGB, LAMP1, S100A9, GMNN, NAP1L1, VEGFA, CD82, RCAN1, PRKDC, CSDE1, MYL9, BRD2, TANK, SLPI, MYL12A, GPI, VCAN, DDX3X, PRDX4, CLEC11A, BZW1, SRSF2, TSC22D1, EFNA5, GOPC, MAGED2, HNRNPA1L3, SNRPG, PTTG1IP, RHOB, VIM, KLF6, NDUFB9, NRP1, PABPC4, EGR1, IMPA2, DIAPH2, KLK6, ZNF593, GADD45A, SOCS3, TMBIM4, UBE2N, TPD52L1, NPC2, RGS20, SDCBP, EIF4A1, ORM2, TMEM67, KLF10, TSPAN6, FRZB, PSORS1C2, ISLR, RWDD1, BNIP3, ZFP36, B2M, S100A2, BTG1, HOOK2, SEMA3E, PDIA6, AGR2, ATP5PO, TGFBR3L, TMEM59, COL11A2, CAVIN3, KRT5, FDFT1, KRT15, GPX1, IFITM3, BCL7A, CLDN3, ASS1, H3-3B, GUSB, MUC1, SSR4, EMP1, HMGN2, PFDN2, CHMP4B, MDM4, DDIT4, ERG28, FKBP4, ORM1, FAM241A, PCSK1N, CALM1, RPS11, MZT2B, ATF3, TCF7, SRSF10, ID3, KANSL1, ALDH1A1, RBP1, NDRG1, MFSD2A, HEBP2, MYDGF, RNF170, RBMX, CHST1, HES1, TIMP3, ELOB, MT-ND3, CD24, SNRPF, NFIB, MT2A, GPAA1, HMGA1, HP1BP3, PYCR2, TUBB, PFDN5, KDELR1, LY6E, MANF, DDX5, AP3S1, MVD, ARF4, ZFAND5, ATXN2, PLTP, MDH1, RPL41, ERGIC3, AGR3, CHIC2, PNKD, SDC1, TTLL7, MT-ND4L, NICOL1, TFF3, HNRNPDL, HLA-C, NDUFA3, DPM3, TMED9, FABP5, NUPR1, HSPA8, RPS12, SAT1, MSLN, ROMO1, PEG10, MALL, ALDH9A1, PKIB, MAPK10, AQP5, UQCRH, RPL36A, WBP2, MAP1LC3B, PDGFRA, PSMA1, DAAM1, KRT7, CNFN, CRELD2, MZT2A, MMP7, CYSTM1, ANGPTL4, ARL6IP1, ATP6V1G1, ACTB, NDUFA11, NDUFAF8, PRDX1, H2AZ1, SEC63, S100A14, PTTG1, S100A7, PAX6, DENND11, NES, OAZ2, ANXA1, TAGLN, PAFAH1B3, H1-2, GGH, BMP5, CTSZ, CENPW, TMED3, ANAPC11, RPL13A, PRPSAP1, SCGB2A2, HLA-A, CLU, MFGE8, LGALS1, SCGB3A1, RASAL2, FABP7, SEC61G, CYBA, PSMA5, ENO1, MEST, RPS27A, ERH, TAF1D, SNX3, RGS2, CRYAB, RPL17, UBE2S, PITX1, CHCHD7, EBP, MOXD1, ARLN, CHPT1, NFKBIA, DST, PTN, KLK5, LALBA, TSPO, CISD2, RBP7, UBA52, CTBP2, ANKRD30A, ATP5IF1, GJA1, PIK3C2G, CCDC85B, ERRFI1, AARD, IGFBP3, PPDPF, LDHB, MIA, ATP5MC2, PMEPA1, RRS1, TMA7, MRPS21, SPCS1, COPZ2, MCL1, KDELR3, CSNK2B, ARF5, SULT1A1, RPL15, APLP2, CDK2AP1, CD63, HSPB8, LGALS3, NME4, CIRBP, IGSF8, CALU, FOSB, RPL14, R3HDM2, SIVA1, TUBA1A, NPDC1, REXO2, SPINT2, C1orf122, SNRPB2, IER5, NENF, UGP2, PON2, CD44, SELENOM, ADGRL3, GSN, METAP2, TNFRSF18, RHOA, PFN1, HERPUD1, LAMTOR5, HSPB1, SLCO1A2, H2AJ, FOLR1, BUD23, LSM1, GCSH, MEF2A, LURAP1L, TMEM14A, HDAC2, LRPAP1, TCF7L2, EIF1, PLXND1, PWWP3A, SPX, EIF5B, KLK7, RPS27L, SOX4, SF3B6, RERG, CBX3, CD109, PERP, SERTAD1, WWP2, TSEN34, TFF1, CRABP2, PA2G4, KRT17, TNFRSF12A, CLTC, EIF2S3, PLPP5, SF1
Column: jci-134-164227-s198.xlsx-HCI002_MULTI-gene

Paper: PMC11364385 (part 2 of 11)
